Paper: PMC10018831
Source: Rummagene, which extracts columns of genes from supplementary tables. Genes are given as human symbols even where the study used another organism, and not in the table's order.

Column: 40104_2023_841_MOESM4_ESM.docx-0-Gene_name
Caption: were designed using Primer Express 3.0 (Applied Biosystems) and are presented in Additional file **4**  Additional file 4: Table S3. List of primers used for q-PCR analysis
Genes (13): ALOX5 ALOX15 FTH1 ACSL4 ALOX12 HSPB1 TFRC SLC40A1 CISD1 GPX4 STEAP3 SLC7A11 FTL
